Paper: PMC5780461
Gene lists read by software from the paper's tables and supplementary files (Rummagene). Names were converted to human gene symbols, whatever the organism studied; row order is not kept.

Column: 41598_2018_19782_MOESM2_ESM.xlsx-Supplementary_Table_S1-Unnamed_1
Caption: measurements were obtained for varying fractions of the population as described in Supplementary Table **S4**  Additional File 2
Genes (31): AGRN, ARL3, ATP2C1, CERT1, CRPPA, CSTF3, ECHDC3, GIMAP8, GLDC, IGLL1, ISG15, LAMA3, LAMC1, LCORL, MAP2, MICALL2, MKLN1, MTPN, NCOR2, PTPN13, RHBDL1, RHOT2, SENP6, SIRPB1, SLC71A2, STUB1, STXBP6, USP6NL, WBP1L, WDR24, WDR90
